Paper: PMC5595433 (part 3 of 4)
Source: Rummagene, which extracts columns of genes from supplementary tables. Genes are given as human symbols even where the study used another organism, and not in the table's order.

Column: elife-27450-supp3.xlsx-Figure_5A_Gene_Lists-Genes_in_wallaby_mg_only
Genes (1012): AADACL2, ABCA12, ABCB4, ABCB5, ABCC11, ABHD12B, ACER1, ACMSD, ACOD1, ACOXL, ACSL6, ACSM3, ACSM5, ACSS3, ADA2, ADAM7, ADAMTS13, ADAMTS16, ADAMTS6, ADCY2, ADCY8, ADGRB3, ADGRD1, ADGRD2, ADGRE1, ADGRF4, ADGRG7, ADGRV1, ADH1A, ADPRHL1, ADRA2C, ADTRP, AGBL1, AGR2, AHRR, AJAP1, AK7, AK9, ALB, ALDH8A1, ALK, ALKAL2, ALPK2, ALX1, AMBN, AMELX, AMER2, ANKAR, ANKDD1B, ANKFN1, ANKRD31, ANKRD45, ANKRD55, ANKRD7, ANKS1A, ANKS1B, ANO2, ANO7, ANOS1, ANXA10, ANXA13, AP3B2, AQP2, AQP7, ARHGAP15, ARHGEF33, ARL14, ARMC2, ARMC3, ARSD, ARSF, ARSH, ASB11, ASB15, ASB9, ASIC2, ASMT, ASTN1, ASTN2, ATOH1, ATP1A4, ATP4A, ATP6V0E1, AXDND1, B3GAT1, BANK1, BHMT2, BLNK, BMP10, BMPER, BOD1L1, BOLL, BRINP2, BRS3, BSX, BTBD16, BTBD17, C1QL2, C5, C6, C7, C8A, CA1, CA10, CA13, CACNA1B, CACNA1E, CACNA2D3, CACNA2D4, CACNB2, CACNG4, CADM2, CADPS, CALHM6, CALN1, CAMK2A, CAMLG, CAPN13, CAPN14, CAPS2, CARTPT, CASQ1, CASS4, CATSPERB, CATSPERT, CCDC146, CCDC150, CCDC170, CCDC180, CCDC184, CCDC38, CCDC39, CCDC42, CCDC60, CCDC81, CCDC85A, CCER1, CCL3, CCL4, CCNA1, CCR7, CD244, CD27, CD5L, CD69, CD80, CD8B, CDH12, CDH18, CDH22, CDH4, CDH7, CDH8, CELA1, CENPS-CORT, CERKL, CERS3, CFAP206, CFAP263, CFAP44, CFAP52, CFAP57, CFAP58, CFAP70, CHAT, CHI3L2, CHIT1, CHL1, CHRNA2, CHRNB3, CIB4, CIMIP4, CIP2A, CKM, CLCA1, CLDN11, CLDN14, CLDN18, CLDN20, CLSTN2, CLUL1, CLVS2, CMA1, CNBD1, CNDP1, CNGA1, CNGA3, CNGB1, CNGB3, CNTN3, CNTN4, CNTN5, CNTN6, CNTNAP5, COCH, COL19A1, COL22A1, COL24A1, COL25A1, CORIN, CPA2, CPA3, CPAMD8, CPB2, CPN1, CPNE4, CPVL, CRACDL, CRACR2A, CRHR1, CRHR2, CRISP1, CRMP1, CRP, CRYAA, CRYBA1, CSMD2, CSMD3, CST7, CTNNA2, CTPS1, CUX2, CWH43, CYBB, CYP2F1, CYP4X1, DAB1, DAPL1, DAW1, DBX2, DCC, DCT, DDIT4L, DDX25, DDX4, DEPDC1, DEPDC4, DEUP1, DGKG, DHRS7C, DIRAS1, DISC1, DKK4, DLGAP2, DMP1, DMRT1, DNAAF11, DNAAF6, DNAH5, DNAH9, DNAI1, DNAI2, DNAJC5B, DNER, DNMT3L, DNTT, DOCK2, DPP10, DPP6, DPYS, DPYSL4, DRC11, DRC3, DRD2, DSC1, DSCAM, DSCAML1, DSG1, DSG3, DSG4, DUSP29, DUXA, DYNLRB2, DYNLT5, DYRK4, EBF2, ECT2L, EDIL3, EEF1A2, EFCAB11, EFCAB5, EIF4E1B, ELAPOR1, ELAPOR2, ELAVL2, ELAVL4, ELMOD1, EN2, ENO4, ENTREP2, EPHA5, EPHX3, ERAS, ERC2, ERICH3, ERICH5, ERMN, ERO1B, ESR2, ETV3L, EYA4, EYS, F12, F7, FAAH2, FAM124B, FAM131C, FAM135B, FAM181B, FAM184B, FAM227B, FAM78B, FAM81A, FAM81B, FAM91A1, FAT3, FBN3, FBP1, FBXL13, FBXO15, FBXO47, FCRL5, FCRLB, FER1L6, FGF10, FGF12, FGF18, FGF5, FGF9, FGR, FOXE1, FOXP2, FREM3, FRMD3, FRMD5, FRMPD2, FRMPD3, FSTL4, FUT2, GABRA1, GABRA2, GABRA4, GABRA5, GABRA6, GABRB2, GABRB3, GABRD, GABRG1, GABRG2, GABRG3, GAD1, GADL1, GALNT13, GALNT8, GALNT9, GALNTL6, GAPDHS, GAREM1, GARRE1, GBA3, GDAP1, GDF6, GDPD4, GFRAL, GIP, GJA10, GJD4, GKN2, GLIS1, GLRA3, GLT1D1, GLYATL3, GOLGA7B, GP2, GP6, GPAT3, GPC5, GPM6A, GPR156, GPR158, GPR176, GPR18, GPR21, GPR37, GPR50, GPR52, GPR68, GPR78, GPR83, GPRC6A, GRIA1, GRIA2, GRID1, GRID2, GRIK1, GRIK2, GRIK4, GRIN1, GRIN2A, GRIN3A, GRK7, GRM1, GRM3, GRM5, GRM7, GRM8, GRXCR1, GSC, GSDMA, GSX1, GUCY2D, GXYLT2, GYG1, GYS2, GZMA, HABP2, HAL, HAO1, HCN1, HCRTR2, HDAC9, HECTD4, HECW1, HES2, HFM1, HMX2, HNF1A, HNF4G, HOXA9, HOXB1, HPSE2, HS3ST2, HSD17B13, HSD17B6, HSPA6, HSPB3, HTR7, HYDIN, IBSP, IDI2, IDO1, IDO2, IFIT5, IGFBPL1, IHO1, IL17A, IL17F, IL17REL, IL1RAPL1, IL1RAPL2, IL25, IL33R, IL5RA, IMPG1, INHBE, INSYN2B, IQCH, IQCN, IQSEC3, IQUB, IRS4, ISL1, ISX, ITGA11, ITIH1, IYD, IZUMO1R, JAKMIP1, JAML, KATNAL2, KATNIP, KBTBD12, KCNA4, KCNB1, KCNB2, KCNC2, KCND2, KCND3, KCNE1, KCNG3, KCNH5, KCNH7, KCNH8, KCNIP1, KCNIP4, KCNJ1, KCNJ3, KCNJ5, KCNJ6, KCNJ9, KCNK10, KCNK15, KCNK16, KCNN3, KCNQ2, KCNQ3, KCNS2, KCNT1, KCNT2, KCNU1, KCNV1, KCTD16, KERA, KIAA0319, KIAA1217, KIAA1328, KIAA1671, KIAA2012, KISS1, KITLG, KLHDC8A, KLHL14, KLHL32, KLHL4, KLHL41, KLK14, KLK8, KLKB1, KRT1, KRT12, KRT2, KRT24, KRT9, KRTAP5-1, KRTDAP, L3MBTL4, LCN15, LGI2, LGSN, LHCGR, LHFPL3, LHX9, LIPI, LIPN, LIX1, LMO3, LMOD3, LNPK, LOXHD1, LRGUK, LRRC2, LRRC23, LRRC53, LRRC7, LRRC74A, LRRC9, LRRIQ1, LRRTM4, LRTM1, LSAMP, LSMEM1, LYPD1, MAB21L1, MAB21L3, MAK, MAL, MANEAL, MAP3K19, MAPK10, MARCO, MARF1, MAS1L, MC3R, MCF2L2, MCHR2, MCMDC2, MCTP1, MEGF10, MEGF11, MEI4, MEIG1, MEP1A, METTL21C, MFAP1, MGAT5B, MINAR1, MIP, MLIP, MMP27, MOG, MOGAT1, MORN5, MOS, MPP3, MROH2B, MROH8, MS4A15, MSH4, MSTN, MT4, MTMR8, MUC16, MUSK, MXRA5, MYBPC1, MYF5, MYH15, MYL10, MYL2, MYLK4, MYO1F, MYO1H, MYO3A, MYO3B, MYOC, MYOM2, MYOT, MYRFL, MYT1L, NALCN, NALF1, NCAM2, NDNF, NDST3, NDST4, NECAB2, NEFH, NEGR1, NEK10, NEK11, NEK5, NELL1, NEUROD1, NEUROG3, NINJ2, NKAIN2, NKX2-2, NKX6-1, NME9, NMNAT2, NMRK2, NMU, NMUR1, NMUR2, NOBOX, NOL4, NOVA1, NOX3, NPSR1, NRAP, NRG3, NRXN1, NRXN2, NRXN3, NSUN7, NT5C1B, NTM, NTS, NTSR1, NXNL2, NXPE2, NXPH1, NYAP2, OAS3, OCA2, OCSTAMP, OGDHL, OLFM3, ONECUT1, OPCML, OPN5, OPRD1, OR10A4, OR10AG1, OR10J5, OR10T2, OR13G1, OR2G6, OR2K2, OR4K1, OR51Q1, OR52H1, OR52N4, OR56B1, OR5AC2, OR5D14, OR6C75, OR6N2, OTOF, OTOG, OTOL1, OTX2, OVCH2, P2RY13, P2RY8, PAH, PARVG, PATE2, PAX1, PAX2, PAX3, PAX5, PAX7, PBX4, PC, PCDH15, PCDH9, PCDHAC2, PCLO, PCOLCE2, PCSK1, PDE11A, PDE1C, PDE3B, PDE6A, PDE6H, PDYN, PEA15, PGBD5, PHEX, PIK3CG, PIWIL1, PIWIL4, PKD1L1, PKD1L2, PLAG1, PLCXD3, PLEKHG4B, PLN, PLPPR5, PMCH, PNLIP, PNLIPRP1, PNPLA1, PNPLA4, POLN, POPDC3, POT1, POU1F1, POU4F3, POU6F2, PP2D1, PPEF1, PPFIA2, PPM1E, PPP1R14C, PPP1R14D, PPP1R1C, PPP1R36, PPP2R3B, PRDM16, PRDM8, PRELID3A, PRL, PRMT8, PRMT9, PROX2, PROZ, PRR16, PRTFDC1, PSMA8, PTCHD1, PTCHD3, PTF1A, PTH2R, PTPN5, PTPRN2, PTPRO, PTPRQ, PTPRR, PXDNL, QRFPR, RAB3C, RASGEF1A, RASGRF1, RASGRF2, RAX, RBM46, RCAN2, REN, RETNLB, RFX4, RGS13, RGS18, RGS21, RGS6, RGS7, RGS7BP, RGSL1, RHOH, RIBC2, RIMBP2, RIMS1, RIMS2, RIOK2, RIPPLY2, RNF112, RNF182, RP1L1, RPE65, RPL3L, RPS3A, RSPH14, RSPH4A, RTKN2, RUBCNL, RXFP1, RXRG, RYR1, S100Z, SALL4, SAMD12, SAMD13, SAMD3, SANBR, SCEL, SCGB3A2, SCGN, SCN11A, SCN1A, SCN2A, SCN3A, SCN4A, SCUBE2, SEL1L2, SEMA3A, SERPINA11, SERPINA12, SERPINB6, SERPINB7, SERPINI2, SFTPA1, SGCD, SGCG, SGCZ, SH2D1A, SH2D1B, SH2D2A, SH3GL3, SHC3, SHISA3, SHISA6, SHOX, SI, SIM1, SIX2, SIX6, SLAMF8, SLAMF9, SLC10A1, SLC12A1, SLC16A14, SLC17A6, SLC17A8, SLC24A2, SLC25A31, SLC26A8, SLC35F4, SLC44A5, SLC45A1, SLC49A3, SLC4A10, SLC5A4, SLC5A7, SLC6A13, SLC6A18, SLC6A19, SLC6A3, SLC7A14, SLC7A9, SLC8A3, SLC9C1, SLC9C2, SLCO1A2, SLCO1C1, SLCO5A1, SLF2, SMPX, SMTNL1, SNTG1, SOHLH2, SOST, SOWAHD, SPAG16, SPAG17, SPAG6, SPATA16, SPATA6L, SPEF2, SPINK7, SPMIP8, SRD5A2, SRP54, ST18, ST8SIA3, STAC, STARD6, STK32B, STK32C, STK33, STPG2, STS, STXBP5L, SUCNR1, SULT1B1, SULT1C2, SUPT3H, SV2B, SVOPL, SYCP2, SYCP2L, SYT16, SYT17, SYT2, TAC3, TACR1, TAF4, TAFA2, TAGLN3, TARBP1, TAS2R10, TAS2R60, TBPL2, TBR1, TBX1, TBX10, TBX15, TBX18, TCERG1L, TCFL5, TCN1, TDO2, TDRD1, TDRD12, TECRL, TECTA, TECTB, TEKT4, TENM1, TFAP2D, TG, TGM3, TGM7, THBS4, THEMIS, THSD7B, TIGD4, TIGIT, TINAG, TLL2, TLR8, TMC1, TMEFF2, TMEM132B, TMEM132C, TMEM132D, TMEM156, TMEM167A, TMEM174, TMEM202, TMEM255B, TMEM26, TMEM270, TMEM63C, TMEM74, TMIGD1, TMPRSS11A, TMPRSS11F, TMPRSS12, TMPRSS15, TMPRSS3, TMPRSS7, TMPRSS9, TNFSF11, TNFSF13B, TNFSF4, TNNT1, TOX3, TP53INP1, TPH2, TPO, TRAT1, TRHDE, TRIM42, TRIM54, TRIM61, TRPC4, TRPC6, TRPV3, TSPAN11, TTBK1, TTC29, TUBA4B, TXK, TXLNB, TXNDC8, TYR, UBASH3A, UBE2QL1, UBE3D, UCMA, ULK4, UNC13C, UNC5A, UNC5C, UNC5D, UNC80, UPP2, UROC1, USH1C, USH2A, VAT1L, VIRMA, VSIG1, VSX2, VWA3A, VWA3B, VWA5B1, VWC2, WDFY4, WDR17, WHRN

Column: elife-27450-supp3.xlsx-Figure_5A_Gene_Lists-Genes_in_Mouse_mg_only
Genes (1412): A3GALT2, AAR2, AARD, ABCB11, ABCC3, ABCG4, ABHD17A, ABHD17B, ABHD17C, ABHD18, ABITRAM, ACAP1, ACKR1, ACKR3, ACOT1, ACOT12, ACOT6, ACTA1, ACY3, ADAM11, ADAMTS18, ADAMTS20, ADAMTS7, ADAMTSL2, ADAT3, ADCY10, ADCYAP1R1, ADGRB2, ADGRF1, ADIG, ADRA1A, ADRA2A, AFF3, AGO1, AGR3, AGT, AIPL1, AJUBA, AK1, AK5, AK6, AKAP5, AKIP1, AKNA, AKNAD1, AKR1B10, ALX4, ALYREF, AMER1, AMHR2, AMIGO2, ANAPC15, ANGEL1, ANKRD1, ANKRD22, ANKRD29, ANKRD34A, ANKRD35, ANKS1A, ANTXRL, AOC3, AOX1, AP5B1, APBA1, APC2, APOBR, APOF, APOL6, APOLD1, AR, ARC, AREL1, ARF4, ARHGEF19, ARHGEF39, ARL5C, ARPIN, ARSI, ART3, ARTN, ASAH2, ASB2, ASIC4, ASPN, ASPNAT, ATOSA, ATOSB, ATP13A4, ATP1A2, ATP5ME, ATP6V0E1, ATP6V1B1, ATP6V1G2, ATRAID, AVPR1A, B3GNT8, BABAM1, BATF2, BBS12, BCHE, BCL11B, BCL2, BCL2L14, BCL2L15, BCORL1, BHLHA15, BICDL2, BICRAL, BIK, BLOC1S4, BLOC1S5, BMP2, BMP3, BOP1, BORA, BORCS6, BORCS8, BRSK1, BTN1A1, BTN2A2, BTNL9, C12orf57, C1QTNF12, C1QTNF2, C1QTNF4, C2CD4A, C5AR2, C8G, CABYR, CACNA1D, CACNA2D2, CACNG7, CACTIN, CADM4, CALCA, CALHM5, CALR3, CAMK1G, CAMK4, CAMKK1, CAMKMT, CAMLG, CAP2, CAPN12, CAPN15, CAPN8, CARD19, CARD6, CARMIL2, CASP1, CASP12, CASQ2, CATSPER4, CATSPERZ, CAV3, CBFA2T3, CBR3, CBS, CCDC116, CCDC124, CCDC136, CCDC15, CCDC159, CCDC163, CCDC166, CCDC167, CCDC181, CCDC186, CCDC187, CCDC191, CCDC24, CCDC32, CCDC71L, CCDC74A, CCDC85B, CCDC88B, CCL11, CCL20, CCL25, CCL7, CCP110, CCSAP, CCSER1, CCSER2, CD14, CD177, CD24, CD300LG, CD3E, CDH19, CDH6, CDHR1, CDHR4, CDKL1, CDPF1, CEACAM20, CEBPZOS, CEL, CENPU, CEP104, CEP126, CEP131, CEP162, CEP19, CEP20, CEP295, CEP44, CEP85, CEP95, CERS5, CFAP100, CFAP157, CFAP210, CFAP43, CFAP69, CFAP97, CH25H, CHAC1, CHAMP1, CHP2, CHRD, CHRDL2, CHRM1, CHRM3, CHRM4, CHRNB4, CHST1, CHST3, CIART, CIBAR1, CIDEA, CILP2, CIMAP1B, CITED1, CLEC3B, CLIC3, CLMP, CLUH, CLXN, CMC2, CMTM5, CMTR1, CMTR2, CMYA5, CNEP1R1, CNGA4, CNIH1, CNIH2, CNMD, CNN1, CNOT11, CNPPD1, CNR1, CNTN2, CNTNAP1, CNTNAP4, COA5, COA6, COA8, COL20A1, COL23A1, COL4A4, COL7A1, COL8A2, COX14, COX20, CPLX2, CPXM2, CR1L, CREB3L4, CREBRF, CRLF2, CRYBB3, CRYM, CSF3, CSHL1, CSN1S1, CSN2, CSN3, CTC1, CTCFL, CTSE, CTSL, CTTNBP2, CXCL10, CXCL17, CXCL2, CXCL3, CXCL5, CXCL9, CXXC4, CYP1B1, CYP26B1, CYP51A1, CYP7B1, CYTIP, CYYR1, DACT3, DAGLA, DAND5, DBNDD1, DCAF12L1, DCDC2B, DDIAS, DDO, DEFB1, DEGS2, DENND1C, DEPDC1, DESI1, DESI2, DGCR6, DGKH, DHRS4, DIMT1, DKKL1, DLEC1, DLG2, DLGAP3, DLK2, DLL1, DMAC1, DMKN, DNAAF3, DNAH1, DNAH10, DNAH11, DNAH6, DNAI4, DNAJB13, DNAJB5, DNAJC22, DNAJC28, DNASE1, DNASE2, DNPH1, DOC2B, DPF3, DPH7, DPT, DRC10, DRC12, DRC2, DRC3, DRD4, DRP2, DSC3, DUOX2, DUOXA1, DUS2, ECI1, ECI2, EDA2R, EDAR, EDARADD, EEF1AKMT3, EEF2KMT, EFCAB3, EFEMP1, EFNA2, EFNA5, EGR2, EGR3, EGR4, EHF, EIF2D, ELAVL3, ELFN1, ELP5, EMC10, EMC2, EMC6, EME2, ENHO, ENO2, EOGT, EPGN, EPHA8, EREG, ERFE, ESPNL, ETFBKMT, EVA1A, EXD1, EXO5, EXOC3L1, F8A1, FAAP100, FAAP20, FAAP24, FAM107A, FAM110D, FAM120C, FAM131B, FAM156A, FAM167B, FAM180A, FAM187B, FAM216A, FAM219A, FAM221A, FAM222A, FAM229B, FAM234B, FAM43B, FAM53A, FBXL16, FBXL22, FBXL7, FBXL8, FBXO2, FCAMR, FCGBP, FERMT1, FGF11, FGF7, FHAD1, FITM2, FJX1, FLNB, FLT3LG, FLVCR1, FLVCR2, FLYWCH2, FMO3, FN3K, FNDC5, FOSL1, FOXA1, FOXC1, FOXI1, FOXO6, FOXQ1, FRAT2, FSD1, FUOM, FUT9, FZD9, GAB3, GABBR2, GAL, GAL3ST1, GALNT15, GALR2, GAREM1, GARIN4, GBGT1, GBP2, GBP4, GBP5, GBP6, GDF5, GDPD2, GDPGP1, GFAP, GFRA1, GGACT, GGT5, GID4, GID8, GINM1, GJB2, GJB4, GJB6, GK, GK2, GLB1L2, GLI1, GLI2, GNA15, GNAL, GNG7, GPAT2, GPLD1, GPR135, GPR161, GPR179, GPR20, GPR3, GPR35, GPR62, GPR75, GPR85, GPR87, GPRC5B, GPRIN2, GPRIN3, GRIA4, GRIK5, GRIN2D, GRK3, GSDMC, GSKIP, GSTM5, GSTT2, GTF2IRD2, GUCA1A, GYG1, GZMM, H2AC16, H2BC14, H2BC15, H4C12, H4C9, HAP1, HAS1, HAS2, HAS3, HAVCR1, HCAR2, HCN3, HCN4, HCRTR1, HDC, HDGFL3, HDX, HECTD2, HEPACAM2, HGFAC, HHATL, HID1, HIKESHI, HIPK4, HLF, HM13, HNMT, HOXB3, HOXB4, HOXD8, HPCAL4, HPDL, HPRT1, HR, HRC, HS3ST3A1, HSBP1L1, HSD17B8, HSPA1L, HSPB2, HTR1D, HYKK, ICE2, ICOSLG, IDUA, IFI44, IFIT2, IFITM10, IFNE, IFT43, IGFALS, IGFBP6, IGFLR1, IGLON5, IL11, IL12RB1, IL12RB2, IL15RA, IL16, IL17B, IL17RE, IL18R1, IL19, IL20RA, IL24, IL36G, IL36R, IL4R, IL6, IL6R, IL7, INAFM1, INIP, INKA2, INPP5J, INSYN2A, IRF2BPL, IRF4, IRGM, IRX1, IRX3, ISM1, ISM2, IST1, ITGA10, IZUMO4, JADE3, JOSD2, JPH3, KAT8, KAZALD1, KBTBD13, KBTBD3, KCNA7, KCNC3, KCNE4, KCNF1, KCNJ2, KCNJ8, KCNN1, KCNRG, KCTD14, KCTD4, KIAA1217, KIF17, KIF5A, KIFBP, KIRREL3, KISS1R, KIZ, KLHDC7A, KLHL25, KLHL38, KLK10, KLK11, KMT2A, KMT2D, KNOP1, KNSTRN, KREMEN2, KRT10, KRT14, KRT15, KRT16, KRT31, KRT32, KRT5, KRT6A, KRT6B, KRT71, KRT75, KRT77, KRT78, KRT80, KRT83, KRTAP17-1, KXD1, L1CAM, L3MBTL1, LALBA, LAMP3, LAMTOR2, LAMTOR3, LAMTOR4, LAMTOR5, LANCL3, LAT2, LAX1, LCA5L, LCK, LCN2, LDAH, LEKR1, LEP, LGALS12, LGALSL, LGI3, LGI4, LGR6, LHX6, LIF, LIME1, LINS1, LIPM, LMNTD2, LMTK1, LMX1B, LPAR4, LPO, LRATD1, LRFN1, LRFN3, LRG1, LRIF1, LRR1, LRRC14B, LRRC15, LRRC26, LRRC4, LRRC56, LRRC75A, LRRC75B, LRRC8E, LRRN1, LRRN2, LRRN3, LRRN4CL, LSM8, LTB4R, LTF, LTK, LY6H, LY6S, LYNX1, LYPD6, LYRM7, LYRM9, LYSMD1, LYSMD3, LYZL4, LZTS3, MACC1, MACROD1, MADCAM1, MAFA, MAGIX, MAL2, MALL, MAMDC4, MAMLD1, MANSC4, MAP3K13, MAP3K14, MARF1, MAT1A, MB21D2, MCTS2, MCU, MCUR1, MDGA1, MEAK7, MEDAG, MEIS3, METTL15, METTL16, METTL18, METTL21A, METTL22, METTL23, METTL24, METTL25, METTL25B, MFSD6L, MGME1, MIA, MICALL2, MICU3, MIMS1, MINDY4, MIS18A, MIS18BP1, MKX, MLPH, MMP3, MMRN1, MNMIP1, MOB1A, MOB3B, MOSMO, MPZL3, MR1, MRGPRF, MRPL33, MSANTD1, MSANTD2, MSANTD3, MSANTD4, MSI1, MSMO1, MSRB1, MSS51, MT-ATP6, MT-ATP8, MT-CO1, MT-CO2, MT-CO3, MT-ND1, MT-ND2, MT-ND3, MT-ND4, MT-ND4L, MT-ND5, MT-ND6, MTFR1L, MTFR2, MUC15, MUC20, MUC4, MUSTN1, MX2, MYBPC2, MYCL, MYCT1, MYDGF, MYG1, MYH2, MYO15A, MYRF, MYZAP, MZF1, NAA60, NABP2, NACC2, NANOS1, NAP1L3, NAPB, NAPRT, NAT8, NCF1, NCMAP, NDC1, NDP, NDUFS7, NECTIN4, NELFB, NEMP1, NEURL2, NEURL3, NEXN, NFASC, NFKBID, NFKBIE, NGF, NHLRC1, NIM1K, NKX3-1, NMB, NME5, NOD2, NOG, NOL3, NOL4L, NOP9, NPAS4, NPHP4, NPHS2, NPPC, NPTX2, NR1I4, NR4A2, NRCAM, NRG1, NRIP3, NRROS, NSG1, NT5C3B, NT5M, NTF4, NTN4, NTNG2, NTPCR, NUDT11, NUP62, NXPH3, NXPH4, NYAP1, OAS2, OASL, OIT3, OLAH, OLFM4, OLFML2A, OMP, OPLAH, ORM1, ORM2, OSR1, OTOP1, OTUD1, OTULIN, OVGP1, OXLD1, OXTR, P2RX5, P2RX7, PABPC1L, PACRG, PADI1, PADI3, PAK3, PALD1, PALM2AKAP2, PANX2, PARP3, PARP8, PARPBP, PAX8, PCBP3, PCDH10, PCDHB10, PCDHB11, PCDHB12, PCDHB13, PCDHB14, PCDHB16, PCDHB2, PCDHB3, PCDHB4, PCDHB5, PCDHB6, PCDHB7, PCDHB8, PCDHB9, PCDHGA1, PCDHGA10, PCDHGA11, PCDHGA4, PCDHGA5, PCDHGA6, PCDHGA7, PCDHGA9, PCDHGB1, PCDHGB2, PCDHGB4, PCDHGB5, PCDHGB6, PCDHGB7, PCED1A, PCED1B, PCSK9, PCYT1B, PDE1B, PDE8B, PDGFD, PDLIM3, PERM1, PET100, PGAP4, PGAP6, PGLYRP1, PGR, PHYKPL, PI15, PIANP, PIDD1, PIEZO1, PIEZO2, PIGQ, PIGR, PIH1D2, PIK3C2G, PIP, PITPNM3, PKD2L1, PKD2L2, PLA2G4C, PLCD4, PLCXD1, PLEKHB1, PLEKHD1, PLEKHG4, PLET1, PLGRKT, PLP1, PLPP1, PLPP6, PLPP7, PLPPR2, PLPPR3, PLPPR4, PLSCR2, PLSCR4, PM20D2, PNCK, PNMA1, PNMA8B, PNPLA3, PODN, PODXL2, POF1B, POLR2M, POMK, POU3F1, POU6F1, PPARGC1B, PPEF2, PPM1J, PPP1R16B, PPP1R26, PPP1R35, PPP1R37, PPP1R3D, PRAM1, PRAMEF8, PRDM9, PRIMPOL, PRKCG, PRMT1, PROB1, PROC, PROSER3, PRPH, PRR15L, PRRC2A, PRRC2B, PRRG3, PRRX1, PRSS22, PRSS36, PSAPL1, PSD, PSD2, PSORS1C2, PTAFR, PTGES3L, PTPDC1, PTPRCAP, PTRHD1, PYGO1, PYURF, QKI, QRICH2, R3HDM4, RAB29, RAB38, RAB39B, RAB40B, RAB7B, RAB9A, RAD51B, RAD9B, RAI2, RAPGEFL1, RASSF10, RASSF9, RBM24, RBM48, REC114, REEP6, REL, REM2, RENBP, RET, RGMA, RGS1, RGS20, RGS8, RHBDL2, RHBDL3, RHO, RIC3, RIMS3, RIPOR2, RMDN2, RMI2, RMP64, RNASE1, RNASE10, RNF122, RNF141, RNF152, RNF207, RNF225, RNF32, RNF39, ROPN1L, RORC, RPP25L, RPRML, RPS17, RS1, RSPO1, RTL5, RTN4R, RTN4RL1, RUBCN, RUFY4, RUMY1, RUNDC3A, RUNX2, RWDD3, RWDD4, S100A3, S100A7A, S1PR4, SAA1, SAA2, SACK1A, SACK1C, SACK1F, SAMD4A, SAMD4B, SAMD5, SAPCD2, SARM1, SAYSD1, SBK3, SBSN, SCAND1, SCARA3, SCD, SCD5, SCG5, SCIN, SCN2A, SCN4B, SCN7A, SDHAF4, SEC14L4, SERF1A, SERINC4, SERPINB10, SERPINB5, SERPINB8, SF3B6, SFR1, SFRP2, SGCA, SGF29, SH2D4B, SH2D7, SH3BGR, SHISA2, SHISA7, SHISA8, SIAH1, SIX4, SKIDA1, SKP1, SLC10A6, SLC12A5, SLC16A11, SLC16A5, SLC16A8, SLC17A7, SLC18A2, SLC18B1, SLC25A35, SLC25A47, SLC25A51, SLC25A53, SLC26A9, SLC29A4, SLC2A4, SLC35F1, SLC35G1, SLC35G2, SLC38A5, SLC5A12, SLC5A9, SLC6A14, SLC9A7, SLFN5, SLIRP, SLX9, SMCO4, SMG8, SMIM1, SMIM10L1, SMIM11, SMIM12, SMIM13, SMIM14, SMIM15, SMIM19, SMIM22, SMIM24, SMIM3, SMIM7, SMIM8, SNAI3, SNCG, SNED1, SNPH, SOBP, SOSTDC1, SOWAHA, SOWAHC, SOX18, SOX8, SOX9, SP100, SP110, SP140, SPDEF, SPDYA, SPINK5, SPNS3, SPOCK3, SPRED3, SPRTN, SPTBN2, SPTBN4, SRSF12, SSC4D, ST8SIA2, ST8SIA6, STAC2, STAT4, STC2, STEAP1, STKLD1, STOX1, STX19, STX4, STX5, SV2A, SVBP, SWI5, SWSAP1, SYN3, SYNGAP1, SYNM, SYPL1, SYT15, SYT3, SYT7, SYT9, TAC1, TAF4, TAFA3, TAFA5, TAGAP, TANGO6, TAS1R1, TBC1D31, TBC1D32, TCAF1, TCAF2, TCEANC2, TCF15, TEKT2, TEN1, TENT5B, TERB1, TESC, TEX30, TGFBR3L, TGM4, THEM6, THRSP, THY1, TICRR, TIFA, TIGD3, TIGD5, TIMMDC1, TIMP4, TKFC, TKTL1, TLR2, TLR6, TMEM151B, TMEM158, TMEM167A, TMEM170A, TMEM182, TMEM191C, TMEM198, TMEM200A, TMEM221, TMEM230, TMEM234, TMEM238, TMEM242, TMEM255A, TMEM256, TMEM266, TMEM278, TMEM35A, TMEM74B, TMEM82, TMEM8B, TMEM95, TMPRSS4, TNFRSF11A, TNFRSF18, TNFSF10, TNFSF13, TNFSF15, TNFSF8, TNFSF9, TNNI3, TNXB, TOMT, TOR4A, TP53, TPBGL, TPH1, TPPP, TPRG1L, TRABD2B, TRAF1, TRIL, TRIM17, TRIM29, TRIM46, TRIM5, TRIM69, TRIM72, TRMT10A, TRMT10C, TRMT13, TRMT1L, TRMT44, TRNP1, TRPC3, TSHB, TSPOAP1, TSTD3P, TTC16, TTC21A, TTC39B, TTC7A, TTI2, TTLL10, TTLL11, TUB, TUBB, TUBB2B, TUBB4A, TUBG2, TWIST2, TWNK, TXN, TYMP, TYW5, UCN2, UFSP1, UMAD1, UMODL1, UNC45B, UPB1, UQCC5, USB1, UTP14C, UTS2B, VASH1, VCPKMT, VIPR1, VPS51, VPS9D1, VSIG8, VSIR, VSNL1, VSTM5, VWA1, VWA2, WAPL, WDR72, WFDC12, WFDC2, WFDC3, WFIKKN2, WHR1, WHRN, WIF1, WNT6, WRAP73, XKR4, XKR5, YBEY, YBX2, YBX3, YJEFN3, ZBP1, ZBTB14, ZBTB18, ZBTB20, ZBTB21, ZC2HC1A, ZC2HC1C, ZC3H12A, ZC3H12B, ZC3H12D, ZC3H6, ZCCHC18, ZFAND4, ZFHX2, ZFHX4, ZFP2, ZFP30, ZFP69, ZFP82, ZFPM1, ZGLP1, ZGRF1, ZHX2, ZKSCAN4, ZKSCAN7, ZKSCAN8, ZMAT4, ZMYND10, ZMYND15, ZNF112, ZNF148, ZNF18, ZNF219, ZNF235, ZNF260, ZNF276, ZNF292, ZNF296, ZNF318, ZNF319, ZNF394, ZNF414, ZNF418, ZNF423, ZNF445, ZNF496, ZNF568, ZNF750, ZNHIT2, ZPR1, ZSCAN10, ZSCAN18, ZSCAN25, ZSCAN26, ZSWIM5, ZSWIM6, ZSWIM7, ZSWIM8, ZUP1, ZW10, ZWILCH, ZWINT, ZXDB, ZXDC, ZYG11B, ZYX, ZZEF1, ZZZ3

Column: elife-27450-supp3.xlsx-Figure_5A_Gene_Lists-Genes_in_wallaby_mg_and_Mouse_mg
Genes (602): ABCC9, ABCD2, ABI3BP, ACKR4, ADAMTS17, ADAMTS3, ADAMTSL1, ADCK5, ADGRB1, ADGRE5, ADGRF5, ADGRG2, ADGRG3, ADGRG6, ADGRL3, ADGRL4, ADORA1, ADPRM, AGBL2, AGMO, AGO2, AGO3, AKAP6, ALPK1, AMPD1, ANGPTL1, ANKRD42, ANKUB1, ANO4, ANO5, AP5M1, AP5Z1, APOBEC1, AQP9, AREG, ARFGEF3, ARHGAP25, ARHGAP40, ARHGDIG, ARHGEF28, ARHGEF38, ARHGEF9, ARK2C, ARL14EP, ASIC1, ASPG, ASXL3, ATG101, ATP10B, ATP2B2, ATP6V1C2, AZIN2, B3GLCT, B4GALNT4, BACE2, BARX2, BATF, BCL11A, BDNF, BEGAIN, BICD1, BLOC1S6, BMPR1B, BOC, BORCS5, BRDT, BRINP1, BTBD8, C2CD5, C4B, CAAP1, CACFD1, CACNA1C, CACNA2D1, CACNB4, CACUL1, CADPS2, CAGE1, CAMK1D, CAMSAP2, CAPSL, CARD9, CARF, CARNMT1, CBARP, CCDC148, CCDC149, CCDC152, CCDC158, CCDC171, CCDC27, CCNO, CDH10, CDH13, CDH17, CDIP1, CDK15, CDKL5, CDNF, CDYL2, CELA2A, CELF4, CELF5, CEP112, CEP128, CEP170B, CEP83, CEP85L, CEP89, CFAP45, CFAP53, CGAS, CHIC1, CHRNB2, CHST10, CHST9, CIITA, CILP, CIMIP2B, CIPC, CLDN10, CLIP4, CMSS1, CNBD2, CNTN1, CNTRL, COL4A3, COL9A1, COLGALT2, CORO6, CPA6, CREB5, CRISPLD1, CSMD1, CSRNP3, CXCL14, CYP39A1, CYP46A1, DAPK2, DCLK1, DCPH1, DDX60, DEPTOR, DGKI, DHDH, DIO2, DNAAF5, DNAH17, DNAH2, DNAH8, DNAI7, DNAJC12, DNM3, DOC2A, DOCK10, DOCK3, DOCK4, DOK7, DPH6, DTD2, DTNA, DUOX1, DYNLT2, DYRK3, DZANK1, EBF1, EBF3, ECM2, EDRF1, EFHB, EGF, EGFL6, EGFLAM, ELOVL4, EML5, EML6, EMSY, ENKUR, ENOX1, ENPP3, EPB41L4A, EPG5, EPHB1, EPM2A, EPSTI1, ERBB4, ERCC6L2, ERMARD, ESRRB, ESRRG, ETFRF1, EVPL, EXOC3L4, EYA1, EYA2, F5, FAIM2, FAM13A, FAM13C, FAM171B, FAM184A, FAM220A, FAM234A, FAP, FAR2, FAT4, FAXC, FCHO1, FGF13, FGF14, FGFR4, FLRT1, FMN1, FNDC1, FNDC7, FOCAD, FRMPD4, FSCN2, FZD10, FZD3, GALNT14, GALNT18, GARIN1A, GASK1B, GDA, GDAP1L1, GGT7, GIMAP8, GLI3, GLIS3, GLRB, GPA33, GPALPP1, GPAT4, GPATCH11, GPATCH2L, GPR137C, GPR162, GPR19, GRB14, GRIK3, GRK4, GRK5, GSAP, GSE1, GUCY1A2, HACD1, HACD3, HACD4, HAGHL, HCK, HECW2, HELZ2, HEPHL1, HERC6, HHIPL2, HILPDA, HMGCLL1, HNRNPLL, HOGA1, HPN, HSF2BP, ICA1L, ICE1, IFNLR1, IGSF10, IGSF9B, IKZF2, IL18RAP, IMPG2, INPP4B, INTS13, IPCEF1, IRX5, ITGAL, ITGB8, ITGBL1, ITPRID1, JADE2, JAKMIP2, JPH1, JPH2, JPH4, KAT6B, KATNBL1, KCNAB2, KCNH1, KCNIP3, KCNK2, KCNMA1, KCNMB1, KCNN2, KCNQ1, KCNQ5, KDM8, KIF1A, KIF26B, KIF27, KIF4A, KIF6, KIF7, KL, KLF12, KLHL42, KRT17, KRT84, L3HYPDH, LAMA2, LAMA3, LAMC3, LARP6, LBP, LCT, LDB3, LGI1, LGR5, LHFPL1, LIPK, LMO1, LRAT, LRFN4, LRFN5, LRP11, LRP1B, LRP2BP, LRRC4C, LRRK2, LTBP2, LUZP2, M1AP, MAMDC2, MAP2, MAP3K9, MAPK15, MAPK4, MATK, MATN2, MB, MCTP2, MED12L, MEOX1, METTL17, MICAL2, MMP16, MOB3A, MOB4, MOK, MORN1, MOXD1, MPC2, MPV17, MPZ, MROH1, MROH6, MST1R, MTCL1, MTCL2, MTG2, MVB12B, MYO18B, MYRIP, NAALAD2, NAALADL2, NADK2, NBEA, NDUFAF6, NDUFAF7, NEB, NEBL, NFE2L3, NGEF, NIBAN3, NIPAL2, NKAIN3, NKD2, NLGN1, NMRK1, NOA1, NOXRED1, NPAS2, NPC1L1, NPTX1, NR4A3, NRG2, NRIP2, NRTN, NSMF, NTNG1, NUGGC, NUP210L, NWD1, NXPE3, NXPE4, ODAM, OGFOD3, OPHN1, OPN1MW, OPTC, P3H2, P3H3, PAOX, PAPOLB, PAPPA, PAXBP1, PBDC1, PDE7B, PDGFC, PELI3, PGBD1, PHF24, PI16, PITPNC1, PIWIL2, PKM, PLCB1, PLCH2, PLCL1, PLPP4, PLXDC1, PLXNB3, PNLDC1, POU2AF1, PPIL6, PPM1K, PPP1R21, PPP2R2B, PPP4R4, PRKCQ, PRKD1, PRKG2, PRKN, PROX1, PRR18, PRXL2C, PTBP3, PTCHD4, PTGER4, PTHLH, PTPN22, PTPRT, PTX3, PUM3, PXDC1, R3HCC1L, RAB19, RADIL, RAMP1, RASA4, RBBP8NL, RBFOX3, RBM11, RBPJL, RFTN2, RFX2, RGS4, RGS9, RHBG, RIC1, RMDN1, RNF150, RNF180, RNF43, ROR1, RPH3AL, RSPH1, RSPH10B, RTF2, RUNX1, RYR3, SARDH, SCAF4, SCAI, SCN5A, SCUBE1, SCUBE3, SDK1, SELP, SEMA3C, SEMA3D, SERPINE3, SERPINI1, SETBP1, SEZ6L, SFTPC, SH3GL2, SH3RF3, SHANK1, SHC4, SHTN1, SLC12A8, SLC13A1, SLC15A5, SLC18A1, SLC25A48, SLC28A3, SLC2A12, SLC2A13, SLC2A9, SLC35F3, SLC52A3, SLC5A8, SLC60A1, SLC6A15, SLC7A11, SLC8A1, SLC8A2, SLC9A2, SLC9A4, SLCO2B1, SLF1, SLX4IP, SNCAIP, SNTG2, SORCS1, SORCS3, SPATA9, SPDL1, SPEM1, SPHK1, SPIDR, SPTLC3, SRRM4, SSPN, SSTR4, ST8SIA4, STK32A, STOX2, STRIP2, SUCO, SUSD6, SWT1, SYCP1, SYN2, SYNE3, SYNPO2, SYT1, TAGAP, TASOR, TASOR2, TBX21, TC2N, TEFM, TENM3, TFAP2E, THOC3, THSD7A, TIGAR, TLR3, TLR4, TMA16, TMC7, TMEM117, TMEM154, TMEM245, TMEM252, TMEM259, TMEM260, TMEM71, TMOD2, TMPRSS6, TMTC1, TMTC2, TNFAIP6, TNIK, TNN, TNR, TOGARAM2, TOX, TPGS2, TRAPPC12, TRAPPC13, TRIM15, TRIM55, TRIQK, TRMO, TRPC1, TRPM3, TRPS1, TSACC, TSHZ3, TTC22, TTC28, TTC36, TTLL7, TTN, TVP23B, UBD, UCP1, UCP3, UNC79, UQCC1, URI1, USF3, USP13, UST, VEGFD, VIPAS39, VMP1, VSTM4, VWA8, WDPCP, WDR45B
